Gene lists read by software from the paper's tables and supplementary files (Rummagene). Names were converted to human gene symbols, whatever the organism studied; row order is not kept.

Genes (6): CHMP2B, PRKN, PSEN2, SQSTM1, GIGYF2, EIF4G1
Column: tp2015220a.nxml--Allele_information_and_protein_alteration
Caption: A total 18 rare heterozygous mutations in **2**  The frequency of potentially pathogenic variants in DLB cases and controlsGeneCHMP2BPARK2PSEN2SQSTM1EIF4G1GIGYF2

Paper: PMC4872424
